Paper: PMC12001500
Gene lists read by software from the paper's tables and supplementary files (Rummagene). Names were converted to human gene symbols, whatever the organism studied; row order is not kept.

Column: 13023_2025_3695_MOESM1_ESM.docx-0-Antibody
Genes (6): CD68, CD8A, CD4, FOXP3, BCL6, NCAM1
